Source: Rummagene, which extracts columns of genes from supplementary tables. Genes are given as human symbols even where the study used another organism, and not in the table's order.

Genes (6): ACTA2 GAPDH KLF4 SLC44A2 SPP1 TAGLN
Column: jci-134-173690-s013.pdf-0-Ang_II-; jci-134-173690-s013.pdf-2-Ang_II; jci-134-173690-s013.pdf-2-Ang_II_1; jci-134-173690-s013.pdf-2-Ang_II_2; jci-134-173690-s013.pdf-32-OPN

Paper: PMC11324303
